Paper: PMC11664851
Source: Rummagene, which extracts columns of genes from supplementary tables. Genes are given as human symbols even where the study used another organism, and not in the table's order.

Column: 40659_2024_Article_579.nxml-Table_4-Gene
Genes (8): AXIN2, BRCA1, BRCA2, CDH1, EPCAM, MSH3, PIK3CA, TP53
